Paper: PMC3833406
Gene lists read by software from the paper's tables and supplementary files (Rummagene). Names were converted to human gene symbols, whatever the organism studied; row order is not kept.

Column: HEPRT2013-757246.nxml--pg_mL
Caption: cytokines, IL-10 was the only one parameter which significantly correlated with degrees of necroinflammation (**Table 3**)  Multivariate analyses of the association between degrees of necroinflammation and other parametersAgeBMIALTHBV DNAHBsAg titerIL-2IL-4IL-5IL-10IL-12p70IL-13GMCSFIFN-gammaTNF-alpha
Genes (8): CSF2, IFNG, IL10, IL5, IL13, IL4, TNF, IL2

Column: HEPRT2013-757246.nxml--Parameters
Genes (9): CSF2, IL13, IL5, TNF, IL4, GPT, IL10, IFNG, IL2
